Gene lists read by software from the paper's tables and supplementary files (Rummagene). Names were converted to human gene symbols, whatever the organism studied; row order is not kept.

Genes (7): MBL2 NOS3 TNF PROCR MTHFR SERPINE1 F5
Column: v1.xml-Table_2-Gene

Paper: PMC3210921
